Paper: PMC4156421
Gene lists read by software from the paper's tables and supplementary files (Rummagene). Names were converted to human gene symbols, whatever the organism studied; row order is not kept.

Column: pone.0106744.s005.pdf-0-Unnamed_2
Caption: 57 coding variants at nucleotide positions demonstrating significant interspecies conservation (conScoreGERP >5.75) were delineated (**Table S3**)  Rare/novel protein-altering variants. Coding variants with a GERP score >5.75 and MAF<0.01 (as determined through the ESP server) are shown here. Genes with multiple variants (OR4C3, LOC100996481) are likely artifacts resulting from improperly aligned sequence reads.(PDF)  Click here for additional data file
Genes (28): ZBTB40, WDSUB1, NRP1, FRAS1, COL15A1, PHGDH, SEMA6A, FN1, PTPRZ1, SPAST, RPF1, GRM3, CCSER2, NR1D2, BCLAF1, PIKFYVE, LPP, OR4C3, CDHR1, TTN, OPTN, LTBP1, LAMA4, KMT5B, SLC25A25, PCMTD1, NAT10, CLCN6

Column: pone.0106744.s005.pdf-1-FAT3
Genes (18): HSF5, NCOR1, MYEF2, EXPH5, KLHL10, TMED8, HYDIN, RFX7, NFAT5, KICS2, GXYLT1, DGCR8, FGD6, TRAPPC8, NARS1, ZC3H12C, FBN1, LRCH1

Column: pone.0106744.s003.pdf-0-Unnamed_0
Caption: We next cross-referenced the patient's genome with SNPs previously implicated in IPF by GWAS (**Table S1**)  IPF-associated SNPs investigated in this study. MAF accessed 1/20/2014. Includes data from Table 2. ADiscovery and Breplicate GWAS.(PDF)  Click here for additional data file
Genes (13): ATP11A, MUC5B, FAM13A, TOLLIP, STN1, MUC2, TERT, TLR3, IVD, LRRC34, MAPT, DPP9, PTGDR
